Paper: PMC9093067
Gene lists read by software from the paper's tables and supplementary files (Rummagene). Names were converted to human gene symbols, whatever the organism studied; row order is not kept.

Column: Table_4.xlsx-Sheet1-Unnamed_1
Caption: mRNAs in the GA-Me-treated cells compared with the untreated cells are listed in Tables S1–**S4**  Click here for additional data file
Genes (54): DLGAP3, ATOH8, DHRS9, INSIG1, DAND5, OR1B1, FRZB, NWD2, H3C3, FBLN2, TMEFF1, ZNF287, RTL1, SP7, PDE1A, THBS2, NAALADL1, RASSF9, GPA33, TREML2, SFTPA2, NLRP12, SFMBT2, GNLY, CCN1, KPNA7, SPN, BRINP3, NR4A1, CD37, ZNF439, ZNF404, CALHM6, FGF21, CAVIN2, OR10S1, PHF24, SNX31, GCM2, FLRT1, PPP1R3C, GARIN4, IFNL2, SLC12A3, CXCR2, CARD6, DRC1, COLEC12, PLPPR3, REG4, OR52B4, C10orf105, INHBE, CNPY1
